Paper: PMC5475387
Source: Rummagene, which extracts columns of genes from supplementary tables. Genes are given as human symbols even where the study used another organism, and not in the table's order.

Column: fpsyt-08-00106.nxml--Gene
Caption: polymorphisms of 34 different genes that have been studied in GxE research (see Table **1**)  Type and number of genes included in gene–environment interactions studiesSLC6A4 (5HTT)BDNFDRD4MAOAOXTRCOMT5HTR (1A/1B/2A/2C/3A)DRD2FKBP5CRHR1SLC6A3 (DAT1)TPH1/TPH2NR3C1 (GR)NR3C2 (MR)OPRM1GABRA2/GABRG1RGS2CHRM2ANKK1PER1/PER2OXTNPYACEGRIN2BNPSR1CACNA1CCREB1FOXP2GALR1/GALR2/GALR3MAOBSLC6A2 (NET)NOS1ODC1DRD1/DRD3/DRD5
Genes (23): COMT FOXP2 OXTR MAOB NPY RGS2 MAOA ANKK1 BDNF OPRM1 OXT FKBP5 CHRM2 ODC1 CRHR1 CACNA1C ACE CREB1 GRIN2B DRD4 NPSR1 DRD2 NOS1
